Paper: PMC10911349
Gene lists read by software from the paper's tables and supplementary files (Rummagene). Names were converted to human gene symbols, whatever the organism studied; row order is not kept.

Column: aging-16-205476-s002.pdf-0-Gene
Genes (11): CD274, CD4, CLEC4G, CTLA4, FGL1, HAVCR2, LAG3, LGALS3, PDCD1, SNCA, TIGIT

Column: aging-16-205476-s002.pdf-0-Gene_1
Genes (10): CCR5, CPAP, FGL1, FLT3LG, GZMK, IL2RB, IRF4, LAG3, POU2F2, SYTL1

Column: aging-16-205476-s002.pdf-0-Gene_2
Genes (10): C1QL1, CPAP, FAT1, FBXO11, FBXO2, FREM2, HLA-DPA1, ITIH2, PCDH7, SNX18

Column: aging-16-205476-s002.pdf-0-Gene_3
Genes (25): ADGRV1, C1QL1, CELSR1, CELSR2, CHRNA5, COL12A1, CSPG4, FAT1, FBXO11, FBXO2, FBXO27, FRAS1, FREM2, HLA-DPA1, ITIH2, LAG3, LRP5, MANBA, PCDH1, PCDH20, PCDH7, PTPRK, SKP1, SNX18, ZNG1A
